Paper: PMC3972221
Source: Rummagene, which extracts columns of genes from supplementary tables. Genes are given as human symbols even where the study used another organism, and not in the table's order.

Column: pone.0092957.s001.docx-0-Gene_Symbol
Caption: File includes Tables S1, S2, and S3. Supplementary Table S1: Minor Allele Frequency (MAF) and Hardy Weinberg Equilibrium (HWE) for the 124 genotyped tag SNPs in 16 candidate HPA-axis genes. Supplementary Table S2: Associations between imputed SNPs in the SERPINA6 gene and CBG concentrations among adolescents in the Western Australia (Raine) Pregnancy Study. Supplementary Table S3: Haplotype analysis for the association between imputed SNPs in the SERPINA6 gene and CBG concentrations among adolescents in the Western Australia (Raine) Pregnancy Study.(DOCX)  Click here for additional data file
Genes (16): AVP CRH CRHR1 CRHR2 CYP11A1 CYP17A1 CYP21A2 HSD3B2 MC2R NR3C1 NR3C2 OXT POMC SERPINA6 SLC6A4 UCN
